Paper: PMC12403499
Source: Rummagene, which extracts columns of genes from supplementary tables. Genes are given as human symbols even where the study used another organism, and not in the table's order.

Column: JBT-39-e70482-s001.docx-1-Name
Genes (6): BMP2 COL2A1 JAG1 NOTCH2 RUNX2 SOX9
